Gene lists read by software from the paper's tables and supplementary files (Rummagene). Names were converted to human gene symbols, whatever the organism studied; row order is not kept.

Genes (12): ABL1, BRINP3, CALR, CSF3R, GATA1, IKZF1, LTB, PDGFRA, RECQL4, SF3B1, STAG2, U2AF2
Column: Table3.docx-0-Gene_list
Caption: Click here for additional data file

Genes (12): ALPP, CBL, CSNK1A1, FAT1, GATA2, JAK1, LUC7L2, PHF6, RET, SH2B3, STAT3, WT1
Column: Table3.docx-0-Unnamed_1
Caption: Click here for additional data file

Genes (12): ASXL1, CBLB, CTCF, FBXW7, GNAS, JAK2, MPL, PIGA, RIT1, SLC34A2, STAT5B, ZRSR2
Column: Table3.docx-0-Unnamed_2
Caption: Click here for additional data file

Genes (11): ASXL2, CCND2, DNMT3A, FGFR1, GNB1, JAK3, NF1, PPM1D, RUNX1, SMC1A, TET1
Column: Table3.docx-0-Unnamed_3
Caption: Click here for additional data file

Genes (11): BCL7A, CDKN2A, ETNK1, FGFR3, HRAS, KDM6A, NFE2, PRPF40B, SETBP1, SMC3, TET2
Column: Table3.docx-0-Unnamed_4
Caption: Click here for additional data file

Genes (11): BCOR, CEBPA, ETV6, FLT3, IDH1, KIT, NPM1, PTPN11, SF1, SOCS1, TP53
Column: Table3.docx-0-Unnamed_5
Caption: Click here for additional data file

Genes (11): BCORL1, CSF1R, EZH2, FOXO1, IDH2, KRAS, NRAS, RAD21, SF3A1, SRSF2, U2AF1
Column: Table3.docx-0-Unnamed_6
Caption: Click here for additional data file

Paper: PMC10313112
